Paper: PMC8342554
Gene lists read by software from the paper's tables and supplementary files (Rummagene). Names were converted to human gene symbols, whatever the organism studied; row order is not kept.

Column: 41598_2021_95532_MOESM2_ESM.xlsx-Supplementary_Table_2-Supplementary_Table_2_Cell_type_marker_genes
Caption: lifespan, by taking advantage of readily available clinical samples of NM-derived cells from 35 COVID-**1**  Supplementary Information 2
Genes (2450): LIPG, FAM209A, SAMD3, FBXL16, CFAP44, PIK3AP1, PPP1R14B, S100A11, CTSL, BSN, PFKFB3, FAM194C, ATP6V0D2, CXCL1, SPAG6, KLRC1, HMGN4, AGR3, CREB3L1, PLAUR, ATP8B2, MNS1, COLGALT2, TNIK, CLSTN2, FXYD7, ANKS1B, BHLHE40, LRP1B, CAPSL, DNAH9, IKZF3, PARVG, FCHO1, NWD1, SLPI, ADGRE2, HELB, PRRG4, MEF2C, CYRIB, UPK1B, NLRC3, TBXAS1, CCNP, SERPINB13, CD247, A2M, CD40, FPR3, CCNB1, SLC2A6, LTF, DLX2, NFKBIA, MYO7A, IL27RA, ATP13A5, HES6, SMIM10L2B, GABARAPL1, APOBEC3A, PLPPR3, CITED1, CCRL2, NME5, ROR2, BIN2, PLXNC1, SLITRK5, EME1, STMN1, KRT15, MORN2, C11orf97, NDRG1, CXCL16, SERHL2, PTPN1, FOLR1, TSPAN6, PALD1, ITPRID2, CNRIP1, MUC1, ABHD5, FOXI2, TMEM171, LPXN, MGP, LILRA5, PDE1B, CPNE5, RPTN, CORO6, WNT10B, EIF1, MTHFD2, AOAH, GZMM, CES4A, CD1E, OXNAD1, ITGA2, ZNF331, PLAT, GPR27, ENG, CTSZ, DNAJB1, LST1, HTR3A, AIM2, SCEL, SPON2, MUC21, TMOD1, LCP1, RPL13, KLRD1, SCGB1A1, PID1, CCDC81, ANGPTL6, RAC2, SLAMF7, SLC6A14, RPLP0, SNTN, PNMA6A, SIRPB1, ANXA13, RAD54L, GLS, ERO1A, GAB3, CHST11, UCP2, APLP1, ALDH2, TK1, LY9, ADAMTS7, SCUBE1, HSPB1, GZMB, LRRC23, CD300A, GAMT, CXCL10, ZNF239, PTGS1, TNFSF4, CCDC17, S100A12, LRRN3, NIBAN2, PLA2G2F, S100A9, MYC, NREP, RPL32, CPA4, F3, CD226, NQO1, IL23R, SMIM24, SH3BP1, SLC5A3, ZNF575, RSPH1, RAB37, LMO4, MAP1A, DNAH6, WFDC6, EHD1, GABRB2, GRK5, GRAP2, ALK, CERK, GCNT3, TNFRSF17, H2AC25, SNPH, CREM, KLHL6, RPS14, CTXN2, TACSTD2, IL7R, SPRR2D, EPHB6, TMC5, GSN, ZNF490, TP53INP2, RELT, RPL10, LIMS2, HOXB2, SPINK7, AIF1, RPL10A, SEC14L2, RASGRP2, CXCL3, CFAP95, FAM177B, DAPL1, SLC16A10, MT1X, SORD, CALD1, CALB1, DYNLL1, DOK6, ITGAX, IGFBP3, NXNL2, DLL3, CTSW, EDC4, SUN2, GAN, AIPL1, H1-4, DDIT4, ADAMTS6, DNASE1L2, P2RY10, ANKH, C12orf75, GPX2, SRD5A3, ATP1B1, KRT8, DOK3, PSCA, ARPC1B, GSTA2, MYL9, VMO1, ABL2, XBP1, RPS3, DIAPH2, KIFC1, GNG7, PTPN6, RNASE6, SMS, HMGN3, ADAM12, CENPE, APOD, PNMT, IER3, EFHC1, VSIG10L, RINL, PEA15, KHDC1L, ITGAM, NUF2, RPS23, PAQR4, PROM2, OMG, GPRC5A, FGR, GPR162, TNNI2, RPL3, LRFN1, GPR171, FBP1, ABCA1, PAG1, FN1, LRRC8A, SLC38A5, PTGER4, OVOL1, PAPPA, ZNF667, KRTDAP, CFAP300, JUNB, TRPV2, DDTL, CFAP90, RGS2, MAP3K19, UPP1, HHLA2, STON1, ARHGDIB, CSF3R, MYBL1, COX7A1, BAAT, IDO1, TPM4, SLC26A4, CLDN23, PRKCQ, PDE3B, RASSF4, IL32, PYGM, CXCR3, FAM81B, PIGR, SLC23A1, DMRT2, SLC60A1, CYFIP2, RGS22, PRKCH, XCL2, TNFAIP2, WIPF1, DAB2, NPC1, HLA-A, MARCKS, ST3GAL1, OTULINL, UBE2D1, TYROBP, CABCOCO1, ST18, AKR1C2, GSTP1, B3GALT5, MESP1, METRN, GRB7, KRT7, ANKRD44, EFNA1, PTPRO, DLEC1, PHF19, CATSPERQ, H2AC11, PNRC1, TEX26, RAP2B, PLA2G2C, ITGA1, CNDP1, WDR90, CFD, WFDC2, FSD1, CCL4, BASP1, HMOX1, BCL11B, CD5, ARL4D, SLCO4A1, CLEC7A, C3, TNFAIP3, DIAPH3, IL3RA, IL16, CRYAB, ZNF273, BMX, CX3CR1, CPNE7, RDH10, LILRA2, TMEM59L, PPP2R5C, FGD3, LCN2, IZUMO1, NUCB2, ESCO2, CITED2, LRATD2, GLTP, FGFR3, RAB3B, AKAP5, IKZF1, IFI6, CCDC190, EPPIN, DSG3, IFNG, LMO7, TOX, SAT1, IGFBP2, OTOA, CACNA1H, TAMALIN, TYW1B, PDGFD, CENPW, MRPS6, BST2, TPPP3, GPNMB, ZNF620, CLCNKB, RRAD, HCST, IFITM3, TFCP2L1, PXT1, AKAP14, ARHGAP9, HDC, CCDC146, CHP2, SYT11, ANKRD36C, CDH2, SNCA, GRAMD2B, ATP1B3, SPINT1, CFTR, TIMP3, FHAD1, RABL2B, ABLIM3, ERBB4, FLI1, TAF5, LY6D, CXCL6, PCED1B, HSPA1B, CCL4L2, SLC45A1, TDRD9, ST3GAL4, PDLIM2, CXCL9, ARMC12, RPS3A, MMP7, POSTN, CD3E, PCSK1N, RIN3, AKR1C1, VWA3A, PLEKHO1, GNLY, C2orf66, LRRIQ1, VASH2, TGFB1, RTKN2, CFAP43, FBXO5, CD70, RHOV, PCNX1, FGF22, BANK1, CISH, CSN1S1, FSCN3, INPP4A, STAB1, CD14, GPR161, DCHS2, RPL18A, SH2D1A, THRSP, CYP24A1, ENKUR, ANXA2R, HLA-DPB1, LDHA, TNFRSF13C, CKB, HIC1, CD86, ELAPOR1, SOD2, PDLIM4, SGK1, KLK7, ATP10A, FAM111B, DUSP2, SCUBE2, ARL10, ZNF583, NECTIN4, SLC7A5, RPLP1, ACAP1, CCDC78, RASA4B, RHOB, SPI1, CCN1, GJB2, HS3ST1, PRKAR2B, ADGRG3, CYP2J2, XKR6, SLC8A1, ANXA9, ODC1, C20orf202, DPYSL4, SYT8, S100A16, KCNK6, IL11, GZMH, MADCAM1, S1PR3, CARNS1, LAIR1, ABI3, RGS9, SFN, ZNF683, LGMN, LY86, ACAA2, ATP6V1G2, ALPL, SMIM3, CASS4, CTXN1, TNFRSF9, PTPN22, CSF2RA, TRIB2, CTSD, CARMIL3, TRPM2, DEPP1, CLU, CACNG6, PSAP, CORT, SKA1, C6orf141, CDKN2A, SMIM5, SEMA6B, PRAP1, FGF9, PI3, TIMP1, OTULIN, SPRR3, ADA, MPPED2, KATNBL1, KLRC2, DOK2, KCNH2, PHACTR2, LDLRAD1, RGS16, RPS12, LAG3, FTL, PACSIN1, CFAP100, SFMBT2, ACSL4, CA14, CTNNAL1, PNCK, LRRC46, ZNF92, UCHL1, ITM2C, MT1E, BPIFA2, ARRB2, CD180, LILRB2, PHLDA3, HCAR3, KRT6A, CCNG2, CROCC2, ZBTB16, CD79A, NPW, MUC13, H2AC16, FCRL6, TNFSF12, C1orf54, ZMYND10, TMSB15B, TESPA1, HSPH1, MAFB, CDCA7, LHFPL4, GIMAP7, PPP1R18, SLA, ALDH3A1, LCTL, TMEM176B, CD3D, H4C1, SAMD9, PDCD1, GBP5, ASB15, KLRB1, CALHM2, GALNT4, AKAP9, FAM89A, CIP2A, DRC12, CFAP46, KHK, KIF5C, CSF1, CFAP157, SLC38A1, IL10RA, HAL, TNFRSF25, AZGP1, GPR183, EPHA2, STATH, CYP27B1, ADAM19, SLC44A4, SGTB, CYP3A5, CSRNP1, H1-0, RPL12, LMNB1, SVOPL, OLFML3, MAF, SYT7, ADARB1, DUSP10, IFNGR2, PTPN7, RNF213, RFTN2, FAM229B, MATK, MT-ND2, SLAMF8, OSTF1, TAGAP, S100B, SOCS1, VSIG2, BIRC5, CEP126, TMC8, FAM131C, APBB1IP, IL10, LPIN1, APOC1, CEP55, AP1S2, CDHR3, TGFBR3L, IL1R2, SPA17, TRPV3, KCNQ5, CSF2RB, MAP3K8, TCAF2, SV2A, FXYD1, ZNF66, DGKI, TEX38, KLF2, DUSP6, YOD1, PLCXD2, CD96, CALML3, GOLGA7B, TXN, RGL4, EEF1B2, CLNK, SCML4, CYP2A13, CD4, SERPINB3, PPP1R14A, SIGLEC10, EREG, CCR1, LRTM3, CCDC152, DKK4, BORCS8-MEF2B, MGST1, AHNAK2, FCGR2B, SLC43A1, ACSL1, ZNF185, CHI3L1, EGR2, DHRS2, RIOK3, NMU, COL6A3, SLC5A8, SLFN12L, HUS1B, CENPF, SPON1, VSIR, NPHP1, DCDC1, MACC1, PPFIA4, POMT2, LOXL2, FGD2, AGAP2, FERMT3, GBP2, AKR1B15, CD99, DOCK11, C16orf89, H1-3, SNURF, GGT1, TXK, TMEM200A, POMK, CCDC80, MMP19, SLAMF9, TCERG1L, TMEM273, LAT2, ULBP2, DPYSL2, ZFYVE28, C16orf90, NUGGC, BCL11A, LGI1, DOCK8, HLA-DQB2, PLXND1, LBH, OSBPL6, ANKRD18A, NLRP3, BPIFB4, CMTM2, VSTM2L, ABCC3, PDE1C, KRT14, GYPC, STOML3, ZNF699, CCL3L3, TMEM163, RHBG, SERPINF1, IGF1, EPAS1, HLA-B, GNG2, STC1, CLDN10, LEFTY1, NR1D1, DERL3, AKAP12, NKD1, FXYD6, ARL6IP5, CNFN, PRSS22, SERPINB4, RNF222, SLC39A8, DHX35, NABP1, NTNG2, EGR4, CEBPD, CD37, CXCL17, NTS, ANXA6, ARHGAP45, GAST, KIF15, HHEX, PLXDC2, FAM227A, AKR1B10, LRRC10B, CDA, ZNF737, SLC35G5, HERPUD1, PIM3, SEMA5A, TRIM31, ZEB1, PREX1, TSPAN5, SKAP1, GIMAP5, FKBP11, RASAL3, PTGDR, PHACTR3, SERPINB9, CYP2F1, NCAM1, NAMPT, CFAP251, CCNA2, ARHGAP30, TPT1, KLF6, GOLGA8M, GBGT1, S100P, DZIP1L, CAPG, ITGA10, ACKR3, ARID3A, RPL11, TCF19, SULT1E1, NMUR1, GPR34, DUOXA2, EGLN3, ZBED2, PMAIP1, IL37, FILIP1L, FASLG, CAMK2B, SLAMF1, LMTK1, AIF1L, GLYATL2, ANKUB1, KCNK5, C11orf21, DSC2, ITGB2, ELN, MT-CO3, GPBAR1, PRSS21, SCD, HLA-DQA1, SERPINB10, PGGHG, MAB21L3, HIF1A, ACSL6, KLK13, TCF7, H2BC11, BID, IL1RN, CORO1A, TNFRSF12A, SH3BGRL3, ADAM11, CYTH4, MAPRE2, CKLF, APOBEC3G, FOXN3, KIF20B, ATP8A1, JARID2, CFL1, SPRY1, ZFP36L1, GLIPR1, H2AC4, CCNB2, TNFSF14, CD160, PRDX5, CYP2A7, GCSAM, FCRL2, CP, UFC1, ID2, PSENEN, SPRED3, LYNX1, CLEC10A, ADCY3, KMO, DSC3, PIEZO1, PDZK1IP1, UNC13D, RNF157, SCGB2A1, APOBR, GPR87, PTGER3, CXCL2, CD8B, CA10, THEMIS, FXYD5, NCAPG, COMP, SLC38A2, MSMB, F2R, SLC7A11, MSLN, LSP1, TNIP3, SEC14L6, SPRR2E, SDCBP2, TNC, MAMLD1, PHLDA1, ARHGEF1, MSC, FCGR1A, COL6A1, WARS1, VWF, RNF125, MKI67, HLA-DRA, SRARP, MT-ND4L, ASPG, HEPACAM2, CCDC30, BTK, H2AC15, TUBA4B, HTRA4, PIK3CG, MAFA, SCNN1G, KLF4, VASN, FSIP2, WDR54, MRC1, FURIN, CYP27C1, GRIN2C, PRSS27, MEX3B, PCDHGA1, TLE3, NFKBIZ, NIBAN1, S1PR4, TLN1, STAC2, SPN, KDM6B, CFAP54, BCAT1, MUC5B, EPB42, MMP3, B3GNT6, HSD17B13, OSM, RUNX3, XYLT1, CFP, PTPRE, NPIPB3, CMTM3, ITGAL, TOX2, ITPR2, TBC1D4, CD59, CST6, PTN, MEI1, GIMAP6, TNFSF9, RAB33A, DHRS9, FYN, CKAP2L, FAAP24, CHST12, CALCRL, TPX2, PDE11A, SLC43A3, TYMS, FKBP5, DST, EGR1, CRYM, AK1, PROS1, SPOCK2, PARD6B, SCN3B, TSGA10IP, IL18RAP, MYO1G, RAB3A, SDS, JUN, HYDIN, KCTD12, UGT2B17, NTHL1, ADH7, ADRA2B, JCHAIN, RPS18, HABP2, CLEC12A, LAX1, NR3C1, ALOX5AP, NRG1, CYRIA, CTSC, POU2F2, CD52, PRR5, HOPX, ZBBX, TCN1, RPL7A, BZW1, VIL1, GRIN2D, LUZP2, GPR84, CENPL, NCOR2, SIRPG, CALY, PRSS23, COL18A1, CGAS, RASSF1, NR4A2, SNAI1, SLC13A3, PLK2, NEK5, ADGRF1, TSPYL2, LRRC25, QPCT, IL1A, BTNL9, S100A14, DUSP5, ATP6V1B1, CTSB, HAVCR2, LILRB4, CXCL5, IPCEF1, DYNLT4, BSND, PXDN, GPR82, CROCC, ASS1, DDIT3, TFEC, SPHK1, SELL, ATP10B, RPL39, GLUL, ICAM2, BIRC3, CES1, ASPM, HPCA, GADD45A, SLC6A8, HPGD, RPS15A, SOSTDC1, GADD45B, CD24, IFITM1, AREG, CCR6, GFI1, XCL1, CHN1, IER2, ABCA12, VCAN, PPP2R2B, PKIA, NECTIN1, CD3G, ZNF257, THBS1, LGALS1, DUOX2, ATP1A3, ITGAE, APOBEC3H, ITIH5, NT5M, CEACAM7, GATA3, JAKMIP1, PNP, SLURP1, TMBIM1, LOXL4, STMN3, KRT81, CARS1, TRIM61, RHOF, IFIT3, DEFB4A, BLK, IFITM10, CEMIP, LAT, CD163, PGLYRP2, MAFK, GDPD3, NKG7, GRAMD2A, ATP12A, DUSP4, PALLD, MBNL1, CDC20B, FMO3, ARMC3, GBP1, TSPAN32, SACK1D, EPOP, TRIM60, GOLGA8H, RASGRP1, FER1L6, DDIT4L, PLA2G4C, PSTPIP1, HMGCS2, MCM6, KCNA3, EMILIN2, KLK10, FGF14, CFAP73, TMEM106B, PTHLH, PIK3R5, GTSE1, ELF3, CCL5, PECAM1, ATP1B2, TNFRSF1B, TENT5C, ANXA2, CD48, SPAG8, REL, S100A6, CYSRT1, RYR3, CETN2, CPVL, HMSD, TGFB2, CST3, CAPN13, TNFRSF18, OTUD7A, SLC5A5, RNASE1, CALHM6, TM4SF1, SYK, TFR2, RIMS3, CHN2, BIN1, CLDN1, ID1, GPAT3, SLC16A7, UPB1, FTH1, SAA1, CLCNKA, GRHL3, RTN4RL2, DLL4, A1BG, BAIAP3, SDC2, TF, PROM1, TRIP10, PRKCB, MMP9, TAS2R5, HES4, PPIL6, DLX5, CATSPER4, CD27, RIMS1, CLCA4, SLC23A3, FAM25A, CFB, KLHL15, USP13, TBC1D10C, BPIFA1, RNF17, COXFA4L2, ADGRG5, MUC5AC, H1-2, IRF7, RECK, TMEM233, TMEM213, MUCL1, ABHD1, SLC11A1, NINJ1, AXL, CAMK2N1, MIA, RHOH, ARC, RSPH4A, STAP1, TSPAN1, PLK4, GNGT2, BUB1, HSPB8, MPEG1, RAB27A, THSD7A, ADGRF5, JAK3, PPIF, SLC6A4, RPL35, EPHX4, FKBP10, FMNL3, BUB1B, TACC1, DUSP14, WDR38, H1-10, PLIN2, PTPRC, TFRC, LGALS7, SCNN1B, ASCL3, OAS1, CLCA2, RBPJ, DMKN, ATG9B, TRAF5, ITK, JAML, TNFSF10, EPHX3, KCNA7, FAM89B, CLEC2B, ERMN, ODAD1, TMEM108, BMP2, IGSF10, SERPINB1, TRAF1, FOXA3, NPFFR1, ADRB2, RPL30, LITAF, FOS, CLEC4A, FCER1G, IER5, TRMT9B, RASL11B, CNNM1, FCN1, CHST9, HLA-DPA1, RNF166, TCHH, GPR62, NFAM1, NEK10, CST7, PIERCE1, ENTPD1, TMEM95, LRRC3, CFAP52, VPREB3, HSPA6, APOA1, TGFBI, CH25H, CD44, RPA4, DNAH10, CSGALNACT2, TMSB10, CD74, CCNO, CDC42EP1, THBD, GABRE, KLK6, ELMO1, SMOX, LOXL3, PCDH9, CCDC180, CD84, JAKMIP2, SAA2, RRM2, UCN3, GIPR, SNX22, DOCK10, FXYD2, RND3, TUBB4B, RASD1, TFF3, CFAP210, CD200R1L, JAM3, CCL20, CCDC88A, CCDC18, SLA2, PRR29, ZFAT, CFAP144, RPL18, ARHGAP4, ITM2A, LRRC74B, CDHR4, PTGS2, NOS2, RPS4X, KCNJ18, ARID5A, SLC25A25, FAM131B, PROX1, TNFRSF4, IFI44L, ZCCHC18, CD68, TM6SF1, FAT2, EMP1, STAMBPL1, WTAP, SPMIP6, BCAM, RNF223, ARHGEF6, TTN, ASB2, TRIM7, P2RX7, ASPRV1, LTBP2, FAM78A, ISG15, H3C1, PHLDB2, RNF39, PRKACB, CWH43, CRYBG2, RARRES1, SAXO2, SIRPA, CD1C, PRF1, CDKN3, DNLZ, CFAP70, ID3, VEGFA, CD177, EVI2B, EOMES, ERLN, SASH3, FAM107A, A2ML1, PMP22, SNX15, NR4A3, SCGB3A1, SH3KBP1, UBE2C, ADM, TMEM61, SAMSN1, LAMA4, IL2RB, CAPN14, XAF1, CCR7, MUC3A, SNX10, GPC3, CCL17, CD55, RPL21, TTYH2, SECTM1, DYNLT1, KRT17, ANKRD62, MPV17L, HOXB4, PRKCA, GRHL1, GNG11, RESF1, MAP1B, PPP1R15A, EPS8L1, CD93, DNAI4, ARHGAP15, NPC2, MCF2L2, DPF3, MALL, SYNGR3, RGS1, MAL, KIFC3, GLRX, COTL1, SERPINE2, GALNT10, TET1, KIF14, HSPA1A, ADCY5, PLS3, OLR1, JUND, CPLANE1, SOCS3, RAB32, RPSA, DAW1, DNAH11, PDE8B, HOATZ, FGF18, CYP26A1, ECI2, S100A1, ATP5IF1, PPP1R12B, CEL, TMEM231, SCG2, NCOA7, CCL22, IFITM2, LAD1, ROPN1L, FRMPD2, TINAGL1, DRC3, CCDC50, OAS3, MALT1, INA, SLAMF6, SHISA8, ATF5, ALOX5, CDC20, SPRR2A, GADD45G, TSPAN19, RCAN2, CYP1B1, CEACAM21, FSCN1, LIMD2, CLDN4, PRSS8, GPR65, GPRIN3, DSE, GALNT6, SH2D2A, CD19, CRLF1, KRT18, CKS2, RAB30, GCA, CCL26, OLAH, TMPRSS11A, ADM2, MS4A4A, NOTCH1, CD300E, RP1, TMEM132B, GAREM2, GDF11, CTSV, KCNMB1, PTGIS, SERPINB11, CLEC1A, PAX6, TMEM45A, SERPINB2, IL21R, PITX1, PIP, TLR2, TFPI2, SPARCL1, SLC35F3, IGFBP7, KCNK12, GLDN, MYADM, CCNL1, PKP1, SLC4A1, CD2, PGAM2, ITGA4, EFHD1, OIP5, C1QB, KRT86, SMOC1, RPS2, NEURL1, ADCY7, CXorf65, CXCR6, CNOT6L, NEURL3, MDK, IL17RB, AQP8, LY6E, SERPINB7, GOLIM4, OTUD1, MCM10, TMEM176A, IRF1, CFAP126, SRSF7, TAC3, PIF1, GPR155, INHBA, PTTG2, VASP, ADAMTS10, IFI27, MT2A, OLFML2B, LIF, SPRY2, KLF5, FOXD1, MAPK15, DKK1, RNF152, PHACTR1, VIM, SYNE1, ECM1, CCNA1, NPPC, CDKN2B, SOX9, RGS19, RPS19, RASSF2, ACY3, UBE2S, TEKT1, DNAAF1, PDE4B, CFAP53, H2AC6, CMYA5, PRDM1, SCN9A, UGT2A1, VCAM1, CLDN25, GNE, MAN1A1, TACC3, ZFP28, SLC12A2, COL7A1, HGF, ICAM1, PPM1N, DRAXIN, GPR19, BRSK1, FABP3, DOC2B, ABCA13, MAPK12, KRT78, JUP, TNFSF13B, RORA, HMMR, SERPINA1, CFAP276, KRT6B, BEAN1, MMP13, PLAC8L1, CD53, RNASE7, H1-5, BACH2, C17orf67, PITPNC1, PTGFR, CELF2, EPB41L3, INPP5D, ZNF114, CSF3, FBXO32, STK4, ITGB7, CBR1, BTG3, ENHO, S100A8, SESN3, MGAT4A, TUBA1A, FCGR2A, CENPP, STK17A, HSD11B2, SERTAD1, CALML5, PCDH19, POU3F1, CD72, TUBB, AVIL, YPEL5, SELPLG, SPEF2, ADH1C, TBC1D31, CIMIP1, HCAR2, DTHD1, LILRB1, AQP3, LTC4S, HSP90AA1, GEM, RGS10, UBASH3A, SOCS2, IRF8, MAPT, GYG1, DENND1C, CEBPB, PTGES, NEFH, MT3, KRT13, NRM, CCDC170, RGCC, LDLRAD4, FCRLB, EFCAB13, CD83, FCGR3A, HASPIN, GPR68, KLRG1, ERP27, DNAH7, CAMK4, MAD2L2, ZXDA, NIBAN3, MT1H, ABTB2, GIMAP8, LY96, TUBA4A, GNRH1, PLEKHF1, KIF21B, SUSD3, SFTPB, ANGPTL4, SLC9A2, SYP, ACTG1, POU2AF1, CD300C, HRH1, SLC15A4, ATP8B3, VGLL1, CD244, ACP5, SLC26A2, G0S2, GPSM3, GIMAP2, PADI3, SLC39A2, RHCG, SNCG, DEF6, NEU1, RHEX, HLA-DQA2, NDRG2, HLA-E, TYMP, NGFR, STAT4, KBTBD8, CCND2, HS3ST3B1, IL18R1, LDLR, GDF15, FAM184B, INTS6, BTG1, FOXC2, NCAPH, TMEM266, NCF4, SCN1B, FOXI1, FHL2, GZMK, LCP2, PLTP, HMGB2, TUBB6, S100A7, KIF2C, FOXD2, KRT19, OPN3, FTO, PRSS3, CYP2A6, CADM1, HILPDA, RIPOR2, FNBP1, FLT1, BPGM, SYT5, MT1F, CDKN1C, SLC12A3, KIT, HEG1, CDKN1A, TCF4, ITGA2B, LYPD2, NELL2, CSRP2, MSN, FGL2, ENPP2, ECRG4, MMP23B, COL23A1, FBLN1, ITPRIPL1, SLC16A1, RPS27, HNF1A, GINS2, BTG2, ENPP1, HPGDS, CBR3, TLR10, CXCR4, SEZ6, TIGIT, MMP10, IL33, TRAF3IP3, SIT1, CCK, VWA1, TSPAN8, BCL2A1, ICAM5, DYNLRB2, SPNS2, LYPD3, GCLC, SDC1, RFX3, TBX21, DYNLT2B, ZNF354C, MAFF, MCAM, CD7, PCLAF, PLA2G7, DNAH5, PYHIN1, ICOS, PSORS1C2, DEFB1, P2RX1, CBARP, DYNLT5, MUC4, C11orf96, STK17B, SYT12, LRRC63, HSPA2, TSEN54, PCDH1, ITGA5, MXD1, KIAA2012, TGM1, SHISAL2A, TREM2, COXFA4L3, NSG1, MFNG, WNT10A, GPR18, ERICH3, RPS27A, ECT2L, PLD4, NFKB1, GIMAP1, PPL, INSIG1, IL12RB2, IFRD1, ATF3, KRT16, CRTAM, CDH22, CSKMT, SP140, CEP85L, KYNU, CPXM1, AIP, PDLIM3, LRRC8C, SLC9B2, SEC14L3, ADIRF, KIR2DL4, IL20, CSTA, OLFM2, GRN, RPL19, TSSK6, MPP1, ALOX15, MAP4K1, ZFP36, ETS1, RUNDC3A, RFX8, HAGHL, ADGRF3, IFT57, PAXX, IRAG1, TMEM156, EDN2, MNDA, CD33, FUT3, ZEB2, APBA2, MORN5, EVI2A, APOE, CYBB, IGFBP5, FCGBP, TCIM, FAM117A, FHL3, PTMS, SULT2B1, OGFRL1, TMIGD2, ALDH1A2, ICAM3, ESAM, C18orf54, RAB8B, LY6K, CD101, HLA-DMA, C1orf162, PRC1, UBXN6, CDC42EP5, PIK3R1, MCL1, TPM2, CLSPN, FXYD3, ARHGAP25, ADAMTS12, TOGARAM2, ODF4, KRT23, MYBL2, IL9R, TMPRSS11D, EVL, SMAD7, PLK3, CIMAP1B, MT1G, PIM1, SH2D3C, MS4A6A, H2BC12, DNAH3, OXTR, RPL28, PTTG1, EPPK1, DNASE1L3, MT1M, SPRR1B, KLK11, PARP15, NR4A1, DDX4, TPD52L1, DLGAP5, RAB29, IFFO1, RHOG, PROB1, HOXB3, DLGAP3, RPS29, RAPGEF6, CA2, TIAM2, DNALI1, FANK1, NCR3, ZNF430, ZBP1, NRP1, CD36, NOX5, LTB, SEMA7A, PKIB, GASK1B, OASL, CLDN22, PRAG1, IGFLR1, STK33, TMSB4X, DAPK2, GZMA, GSTA3, TRIM9, SPINK1, STK10, GINS4, H4C3, FAM24B, F13A1, CDIP1, FGFBP1, MCOLN2, ANKRD34A, H3-3B, HLX, IER5L, IL1B, DUSP1, HPSE, TLR7, SOWAHD, CACNA2D4, FAM3D, AGR2, TUBA1C, TTLL10, FST, DPP4, HTRA1, LTA, OSR2, CD9, AVPI1, COL6A6, TOP2A, CCDC85B, MS4A8, ST3GAL5, NRIP3, ZFP36L2, BEST4, FOSB, CFAP65, DDHD1, CEACAM5, SH2D1B, VAMP5, ZC4H2, SPINK5, S100A2, CYP4B1, GPR55, LRRC2, SACK1A, CSPG5, C2CD4B, ADAMTSL4, H2AZ1, SPIB, FOSL1, CDYL2, PPA1, SYT2, CYTIP, THEMIS2, ADAM8, HEY1, CLEC2D, VASH1, FABP6, TPRG1, RAMP1, PIGB, ARID5B, ALDH1A3, DOCK2, CEACAM6, H2AC13, TXNIP, TNFSF15, RAET1L, NFKBID, CEACAM1, SLC34A2, DYNC2H1, GMFG, FMO2, CCL18, CLTB, CAPS, PPM1M, TP63, MYO1F, IL12RB1, CXCL8, CSGALNACT1, ZNF831, POGLUT2, TRIM72, KLF12, SOX4, EMP3, C3AR1, NCKAP1L, KY, APP, SCIMP, EMILIN1, PRDX1, ELOVL6, P2RX5, PPP1R16B, TSC22D3, SGPP1, ZBTB8B, SPDEF, MT-ND5, CYP2B6, HLA-C, PLCG2, C12orf57, BPIFB1, FPR1, DRAM1, CA12, FCMR, KRT24, NETO2, CHI3L2, KLHL11, DMBT1, AAK1, RARRES2, CAVIN2, CARMIL2, IGFBP6, CD22, PERP, NFATC2, ZYX, LCK, NCCRP1, MT1A, LYAR, FAM43A, PHLDA2, SLC35F2, CD79B, TESC, ACTB, ANPEP, PCP4L1, MUC16, SLC4A7, FAT4, H2AX, IRF4, LGALS7B, MS4A7, ADAM28, MOV10L1, CIMAP2, CD6, RPL37, CIMAP3, POMC, GPCPD1, HAS2, RCSD1, TIMP2, NUPR1, CHAC1, PLAU, NAALADL1, SPOCK1, MROH8, GNGT1, PFN1, FAM171B, PMEPA1, TMEM204, CD8A, TGM2, BRCA2, GIMAP4, FABP5, GPR132, ARPC5, HLA-DMB, LILRB3, PPARG, LAMB3, CPLX1, IRAG2, RTN1, LGALS3, LYZ, ODAPH, GALNT5, SLC14A1, GFPT2, CIBAR2, CLDN3, IFI30, CYSTM1, SKAP2, BAMBI, CCR5, RNF122, METRNL, ENPP6, SLCO6A1, CLXN, ANK2, MARCKSL1, LAMB1, CATSPERD, FCER1A, TNFAIP8, WDR62, EDN1, MYEOV, ZNF410, GALR2, GCM1, PIEZO2, CAVIN1, KCNMA1, FLT3LG, ASF1B, HLA-DRB1, SPAG17, KRT4, PLCL1, HLA-DRB5, RIIAD1, TNF, SLC29A4, SRGN, COL8A1, TMEM190, AKAP7, HBEGF, MRPS31, VMP1, CSF1R, WDFY4, IL23A, MZB1, RASSF5, FOXJ1, ANXA1, LAPTM5, NRGN, RFTN1, NCF1, HLA-DOA, DNAI1, CFAP91, WAS, CCDC39, CD200R1, RSPH9, AMTN, CLIC3, S100A4, NUSAP1, AQP5, DNAH12, CABP4, FYB1, SLC47A1, SPINK2, PPIAL4G, CENPA, MYO9B, HES1, TFF1, RAB7B, HVCN1, CCL3, IFIT2, ARHGAP11A, TTLL9, IL2RG, S100A10, HYCC1, SEMA4D, SPEG, PADI1, DGKD, RBP1, FMNL1, C1QA, POU4F1, KRT80, RALA, BLM, STX1B, EGR3, COL28A1, CBFA2T3, BCL2, ERN1, BATF, FLNA, ATM, SEMA4A, CD69, KRT5, SPATA18, LHX4, HEATR9, GSTA1, ALDH1A1, FLT3, TRPS1, TMPRSS11E, RTN4R, HLA-DQB1, CSTB, ZAP70, C5AR2, PLEK, GABRP, PLAAT5, FAM216B, IL19, RFLNB, ALDH1L1, ARL4C, LMOD3, LKAAEAR1, ANKRD36, CHMP1B, TLR4, ARHGAP22, CCN2, SYT13, GRAMD1A, KREMEN2, IL4I1, ZG16B, STEAP4, HCK, HMGA1, ABCB1, LRRC7, C6orf58, DBN1, TROAP, ANLN, PIP4K2A, CD40LG, CSK, SLC2A3, TRAT1, CAPN8, GAS6, AKR1B1, WDR97, IGSF6, SNX20, CFAP45, KCP, IRAK2, AMDHD1, LEF1, EFHB, KLRF1, SLC7A2, LGALS2, CDHR5, TMPRSS2, ANGPT2

Column: 41598_2021_95532_MOESM2_ESM.xlsx-Supplementary_Table_4-Supplementary_Table_4_Immune_genes_analyzed_via_linear_models
Caption: lifespan, by taking advantage of readily available clinical samples of NM-derived cells from 35 COVID-**1**  Supplementary Information 2
Genes (619): SYK, CAPG, LILRA5, NFKBIA, JUND, OPN3, SPIB, DDX21, INPP4A, EEF1B2, CD2AP, HDC, LCK, CSF2RA, CD86, IRF1, SLC16A3, ACAP1, SKIL, MYCBP2, SLC45A3, PLXDC2, CCL4L2, ETS1, ARHGAP25, MYO1F, GRB2, GAPDH, CCDC50, CD4, HLA-DMA, RASSF2, NPC2, SWAP70, SEC61B, SPI1, IL1B, ADM, CCL4, SLC43A2, PAX5, CCR6, HLA-B, PTPN22, MYH9, REL, KLRD1, RHOBTB3, GPSM3, CD247, FOSB, ACSL1, LYN, LDHA, FMNL1, CELF2, PLP2, IRF4, RACK1, COBLL1, GADD45B, CD1E, SUB1, GNPTAB, IER3, DAB2, COTL1, EHD1, MZB1, GZMB, IFI30, KDM6B, CYBA, NSMCE1, APP, CCL3, EMILIN2, MCL1, CLNK, STK17A, WIPF1, CEBPB, HLA-DRB5, CD48, TNFRSF13C, CD69, SP140, LCP1, TTN, IER2, MARCKSL1, PARP15, DUSP2, ACP5, THBS1, FTL, SRSF7, PPA1, PPIB, CLIC3, CXCR4, JCHAIN, NACA, HNRNPA1, TGFBI, PLA2G7, BANK1, KLF4, SIRPA, SLC8A1, ITGA1, CORO1C, DSE, MAN1A1, SOCS3, BTK, PPP1R15A, BTG1, PMP22, JUNB, SEMA6B, CLEC2B, IFRD1, FYB1, CD52, CMTM7, CTSC, CST3, SPOCK2, TPM3, BHLHE40, PTPN6, VEGFA, VWA5A, MNDA, SLC25A6, CDKN1A, TREM1, ITGB2, CTSB, CYRIB, INPP5D, LILRB1, CD300E, LDLRAD4, HLA-DRB1, LY86, SKAP2, LTB, BIRC3, SLC15A4, CD40, CCL5, SLC2A3, RGS10, PFN1, ARHGDIB, CYTIP, ACTR2, ENTPD1, CYBB, MOB1A, GCSAML, FGD2, PIKFYVE, FPR1, GNAI2, GPCPD1, UPP1, PLEK, SLC11A1, CYRIA, ALOX5AP, AKAP12, FABP5, CSK, ID2, PLAT, CD99, TNFSF13B, TPM4, PTGDS, C5AR1, SCT, HLA-DQB2, TSPYL2, CD84, TESPA1, HLA-DQB1, NKG7, LGMN, HLA-DQA1, LILRB2, HIF1A, MEF2C, FCGR2B, CKLF, SOCS1, SLC18A2, SERPINB1, IL2RG, CREM, ATF5, FOSL2, IRF7, HVCN1, TMSB10, TYMP, BTG2, GSTO1, KLRC1, GATA2, PLSCR1, CSF1R, N4BP2L1, S100A12, ANXA6, ID3, MPEG1, FUS, GPNMB, MYL12A, THBD, HLA-DPB1, EIF3H, CD8A, APOBEC3A, CCL3L3, IL1RN, FNBP1, TMSB4X, RNASET2, OLR1, SDCBP, GRN, ZEB2, IFNG, CHD1, AHR, PHLDA1, EIF1, VCAN, LIMS1, HPGD, CD8B, GK, LCP2, PTGS2, BMP2K, GMFG, BCL11A, POLB, PTPN7, OAZ1, IGSF6, PTPRS, MYO1G, LPXN, EEF2, SERPINA1, MAPKAPK2, GZMA, PSAP, PPP1R18, DERL3, ARPC1B, FTH1, RFTN1, TIMP3, CD3D, IRAG2, TPT1, NCKAP1L, OSBPL8, STK17B, CD74, DCK, PTPN1, RIPOR2, SELL, CCR7, KRT1, MPP1, IFNGR1, TMEM176A, HBEGF, SLC7A5, MALT1, C1orf162, SESN3, CPA3, FCER1G, ALDH2, LGALS1, VIM, PTMA, IER5, S100B, ZNF331, CCL2, FOS, STMN1, RESF1, SRGN, STK4, LGALS2, OSM, GAS6, ARPC2, LYZ, CCL20, CTSS, HHEX, MS4A7, BCL2A1, EGR1, HLA-E, VASP, EIF3E, FGL2, WTAP, CST7, TLR10, CD63, RNASE6, CXCL3, HSH2D, CXCL8, TNIP3, FYTTD1, KLRB1, TNFAIP3, PTPRC, PPP1R14B, CAP1, IKZF1, SERPINB9, FCRL5, PTPRE, PLEKHO1, RORA, DUSP6, FCRLA, SP100, NCF2, ITM2C, ABCA1, HSP90B1, NAMPT, S100A8, RHEX, HLA-DRA, MSN, GPX1, TSC22D3, ICAM1, TPSB2, FLNA, TNFAIP2, SLC38A1, SMIM14, RGS19, C1QB, JAML, NFKB1, HPGDS, FCGRT, NFKBIZ, CAVIN2, PDE4B, INHBA, RUNX3, CD2, CCDC88A, SDS, DUSP1, EPB41L3, MARCKS, CPVL, CD79B, RGS2, ZFP36L2, FCHSD2, THEMIS2, SPP1, HOPX, CD93, PAG1, AREG, CFL1, TUBA1B, AIF1, EIF3F, EREG, CD22, TIMP1, HCLS1, C1QC, ERN1, FCN1, TNFRSF13B, HCST, PEA15, GRAP2, NABP1, CXCL2, GYPC, NEK8, GCA, CNN2, LPIN1, ARHGEF6, NCOR2, RGS1, S100A9, FCER1A, FAU, CALHM6, EMP3, RHOG, CBFA2T3, ARHGAP9, MRC1, ACTR3, MS4A6A, IRF8, ARPC3, ZFP36, ATP2B1, ETS2, FHL3, P2RX1, TBC1D10C, CXCR6, EEF1D, PMEPA1, PPIA, SMPD3, SEMA4D, EVL, ACTB, CD79A, CLEC2D, IL7R, PHACTR1, SAMSN1, ARL6IP5, CYB561A3, PLD4, SLC16A10, PTGS1, CD96, SGK1, DUSP5, CSF2RB, MBNL1, ATP1B3, FERMT3, MS4A1, TRABD, GNLY, SEL1L3, GIMAP7, NR4A3, LSP1, RALA, PNRC1, SOD2, OTUD1, LYL1, CD14, IL32, EEF1A1, UBA52, ANKRD44, INSIG1, LIMD2, FCGR2A, SELENOS, CLEC10A, CDV3, CNRIP1, RCSD1, ATG101, JUN, TGFB1, LTC4S, ANXA5, PLAUR, LILRA4, COXFA4L3, DOCK8, LITAF, TPSAB1, IFITM2, ARPC5, MXD1, LAT, IL33R, CD44, SERPINF1, AP1S2, PFKFB3, EML4, CD163, GNA15, ARL4C, CD19, PLCG2, PIM3, LMO4, TMEM176B, TLN1, RHOH, PREX1, PLIN2, CD3G, DLC1, GLIPR1, APBB1IP, PRKCB, PPIF, ACSL4, IL16, IFNGR2, NLRP3, EVI2B, APOE, SH2B3, GZMM, GPR183, RAC2, KYNU, ADGRE2, CORO1A, P2RY6, LAT2, LAPTM5, HMGA1, PTCRA, CTSZ, LILRB4, LAIR1, SH3BGRL3, FCGR3A, DNASE1L3, CD68, C1QA, NPM1, TYROBP, G0S2, LPCAT2, TCF4, PPT1, SULF2, TPM2, CD3E, FYN, METRNL, FCRL4, ZFAT, GRINA, HERPUD1, HLA-DPA1, PIK3AP1, GDI2, RGS13, FNIP2, MAOB, BID, CAPZB, FXYD5, TNFRSF1B, ITGAX, NINJ1, ATM, IL4I1, KIT, UGCG, IKZF3, MAFB, ATP6V1B2, POU2F2, ARPC4, CLEC7A, IL2RB, TESC, CXCL16, CTSW, APOC1, STX11, MGAT1, CD83, CTSL, RUBCN, NR3C1, TNF, HLA-DQA2, HCK, TNFAIP8, TSPAN13, ACTG1, NR4A2, ALOX5, MS4A2, NCF1, KLF6, RAB32, DBNL, ICAM3, CD53, GAPT, CD37, AQP9, IL3RA, TFRC, HLA-DMB, LST1, CD7

Column: 41598_2021_95532_MOESM2_ESM.xlsx-Supplementary_Table_4-Unnamed_1
Caption: lifespan, by taking advantage of readily available clinical samples of NM-derived cells from 35 COVID-**1**  Supplementary Information 2
Genes (416): IFNG, FYN, ATP1B3, CYRIA, SRSF7, MYH9, VEGFA, CPA3, EMILIN2, CD63, SRGN, PNRC1, RGS1, ARHGDIB, PLSCR1, SLC16A3, VIM, BHLHE40, ANKRD44, ATF5, PTPN1, GCA, LILRB2, CD69, CELF2, CD8B, BANK1, ICAM1, MYCBP2, HVCN1, CXCL8, TNFAIP8, ITGA1, NABP1, FTL, TLN1, RGS10, SOCS1, ANXA5, SOD2, FUS, INPP4A, CD79A, ARL6IP5, NACA, CD8A, ATP6V1B2, RALA, NFKB1, TNFAIP3, APOC1, MEF2C, PFN1, ANXA6, CYBA, SYK, SWAP70, EIF3E, TFRC, FCRL5, CSF1R, ACSL1, CD40, TPM3, CXCR6, FERMT3, SPI1, TMSB4X, CCL3L3, TREM1, CD83, ICAM3, JUNB, PAG1, IKZF3, PARP15, GCSAML, PPIA, CFL1, NINJ1, CD7, SPP1, ARL4C, HLA-E, CD99, CCL5, CD44, SEMA6B, PPT1, EIF3F, CCR7, PTGS2, CNN2, IER2, PRKCB, ARHGAP25, LILRB4, OAZ1, SLC16A10, G0S2, PREX1, DLC1, PEA15, CD2, IFNGR1, HLA-DMA, ARPC1B, TNFAIP2, GZMA, DUSP1, PLEKHO1, IL2RG, LAPTM5, TMSB10, IRF8, EML4, EMP3, RUNX3, ADGRE2, TNFRSF1B, VASP, APBB1IP, CXCL16, CD96, MOB1A, FCRL4, LMO4, PDE4B, PTPN6, FGD2, TMEM176A, WTAP, CDV3, TPM4, GNAI2, CKLF, CD86, KYNU, ARPC2, DOCK8, LIMS1, CCR6, HLA-DRA, SLC38A1, NAMPT, LTB, PTPRE, FCRLA, SULF2, STK17A, CTSZ, ZEB2, IRAG2, HERPUD1, LAT2, TSPAN13, TNF, NCOR2, INSIG1, TRABD, HLA-DQB2, PLEK, GRINA, FCGR3A, TCF4, KLRC1, EEF2, CAPG, LILRB1, CD74, ETS1, IL4I1, EEF1A1, MYO1G, IL32, CD3D, ARPC4, CD22, MARCKS, CTSW, AQP9, TIMP1, LAIR1, NFKBIA, HIF1A, HMGA1, GZMB, IER3, TNFRSF13B, PTMA, RACK1, TESC, TSC22D3, KLRB1, TYROBP, SIRPA, TMEM176B, CSK, NPM1, DSE, POU2F2, KIT, NFKBIZ, GDI2, SH3BGRL3, FCER1G, CD52, IL16, OLR1, KRT1, SGK1, PLCG2, SLC43A2, ACTB, FOSL2, HCST, WIPF1, ACTR3, EIF1, SLC2A3, ARPC5, RNASET2, NR4A3, CCL4, FOS, SERPINB1, MARCKSL1, KLF6, LGALS2, MXD1, ACP5, HLA-DPA1, STK17B, FLNA, GK, PPP1R18, PIK3AP1, STK4, SKIL, TBC1D10C, CST7, EIF3H, GPX1, TYMP, EEF1B2, CLEC10A, KLRD1, FNBP1, DDX21, PLXDC2, MS4A7, LSP1, LPCAT2, JCHAIN, ALOX5AP, GNLY, MCL1, MYO1F, LCP1, RGS19, SDCBP, HSH2D, C1QC, GPR183, IL1RN, NLRP3, NKG7, CYRIB, LIMD2, MBNL1, CD53, UBA52, OTUD1, SLC8A1, EEF1D, AIF1, ABCA1, ATM, C1QA, SERPINB9, CCDC88A, CXCL3, RHOH, BCL2A1, LDHA, PIKFYVE, GYPC, INPP5D, PAX5, SEMA4D, COTL1, LPXN, PHACTR1, CSF2RA, BTG1, KDM6B, SP140, PIM3, RFTN1, ITGAX, REL, GPSM3, HCK, HHEX, JUND, STX11, GMFG, IL2RB, RAC2, IER5, IFNGR2, CXCR4, FPR1, CAP1, LCK, RGS2, CD48, CAPZB, RCSD1, DUSP2, PLAUR, IRF1, ACAP1, ARPC3, DBNL, FCER1A, IL1B, CCL2, GADD45B, PPP1R15A, CHD1, GAPDH, ADM, MYL12A, SMIM14, HCLS1, JUN, HLA-DRB5, PLAT, SAMSN1, OSM, SLC25A6, ZFP36L2, FYB1, GRB2, PFKFB3, BIRC3, FCGR2A, TNIP3, PPA1, IFITM2, RESF1, GIMAP7, LY86, C1QB, ID2, SESN3, PTPRC, CCL4L2, CCL3, CXCL2, RHOG, LYN, SP100, EPB41L3, CORO1A, ACTR2, NCF1, SUB1, HNRNPA1, JAML, IFI30, COXFA4L3, FOSB, HLA-B, RIPOR2, FCGR2B, CCDC50, CD79B, EVL, CLEC2B, ZFP36, IL7R, HLA-DRB1, PTPN22, LITAF, CYTIP, TPT1, FAU, FMNL1, LILRA5, HLA-DQA1, APOE, CYBB, HLA-DPB1, CD19, SOCS3, LPIN1, SERPINA1, ACTG1, SPIB, CD37, LCP2, HLA-DQA2, SPOCK2, MS4A1, CD247, HOPX, ITGB2, THBS1, MSN, CLEC2D, EHD1, FXYD5, SKAP2, NR3C1

Column: 41598_2021_95532_MOESM2_ESM.xlsx-Supplementary_Table_4-Unnamed_2
Caption: lifespan, by taking advantage of readily available clinical samples of NM-derived cells from 35 COVID-**1**  Supplementary Information 2
Genes (68): CD52, HLA-DPB1, ACTR2, APOC1, RHOH, CD74, CAPG, ZEB2, TPM4, PFN1, MYH9, CFL1, LAPTM5, OAZ1, CAP1, BANK1, CAPZB, MBNL1, NPM1, ARHGDIB, ARPC1B, ACTG1, ARPC3, ARPC4, HCLS1, EIF3E, EEF1A1, ARPC5, PPIA, HIF1A, PPA1, GDI2, MS4A1, ACTR3, GAPDH, SH3BGRL3, RACK1, CPA3, TPM3, ACTB, MYL12A, GRB2, CYRIB, ARPC2, HMGA1, INPP4A, PTMA, HLA-DPA1, PTPRC, MEF2C, TMEM176B, LYN, HLA-DQA2, TCF4, CORO1A, LCP1, COTL1, CD19, LDHA, HLA-DRB5, HNRNPA1, PLCG2, CYTIP, RAC2, HCK, STK17B, PTPN1, HLA-DRB1
